Paper: PMC12174530
Gene lists read by software from the paper's tables and supplementary files (Rummagene). Names were converted to human gene symbols, whatever the organism studied; row order is not kept.

Column: APJCP-26-949.nxml-Table_1-Gene_symbol
Genes (5): GAPDH GLI1 PTCH1 SHH SMO
